Paper: PMC8016886
Gene lists read by software from the paper's tables and supplementary files (Rummagene). Names were converted to human gene symbols, whatever the organism studied; row order is not kept.

Column: 41419_2021_3630_MOESM4_ESM.xlsx-Sheet1-Table_S3_Differentially_expressed_genes_identified_between_NC_and_HOXC6-OE_HCT116_cell_lines
Caption: group. DKK1, a known secretory Wnt/β-catenin inhibitor19, was upregulated 13.8-fold in HOXC6-OE cells (Table **S3**)  Table S3
Genes (90): AASDHPPT, AFF1, ANO1, APOLD1, ARHGAP30, BCL2L11, BTBD3, C1QL1, C7orf25, CDH22, CDKN2C, CHD2, CHST14, CPA4, CXCR2, CYP26B1, DDN, DKK1, DNAJB5, DNAL1, DPP8, E2F3, FAM169A, FHL1, FIGNL1, FPR1, FXYD6, GATA2, GLYCTK, GOLGA7B, GPD1L, GPSM3, H2BC15, HEPH, HLA-DPA1, HLA-DRA, HOMER1, HOXC6, HSD17B1, HYPK, INO80B, INPP5D, ITGA2, JRK, LCP1, LIMS1, LOC102723996, LPP, MAFF, MAP1B, MOGS, MRTFB, MTG2, MYC, NPIPB5, NRP1, NUDT16, PEDS1-UBE2V1, PIK3R1, PIK3R5, PIMREG, PPAN-P2RY11, RAB43, RAPH1, RBM12, RNF128, RO60, SCO2, SELL, SEMA3A, SENP3, SLC39A1, SMAD5, STX6, SYDE1, TBC1D5, TGIF2, TMEM263, TMSB15A, TRPV6, ZBTB38, ZC3H11A, ZFHX4, ZNF264, ZNF500, ZNF532, ZNF585B, ZNF641, ZNF778, ZNF875

Column: 41419_2021_3630_MOESM4_ESM.xlsx-Sheet1-Unnamed_1
Caption: group. DKK1, a known secretory Wnt/β-catenin inhibitor19, was upregulated 13.8-fold in HOXC6-OE cells (Table **S3**)  Table S3
Genes (89): AASDHPPT, AFF1, ANO1, APOLD1, ARHGAP30, BCL2L11, BTBD3, C1QL1, C7orf25, CDH22, CDKN2C, CHD2, CHST14, CPA4, CXCR2, CYP26B1, DDN, DKK1, DNAJB5, DNAL1, DPP8, E2F3, FAM169A, FHL1, FIGNL1, FPR1, FXYD6, GATA2, GLYCTK, GOLGA7B, GPD1L, GPSM3, H2BC15, HEPH, HLA-DPA1, HLA-DRA, HOMER1, HOXC6, HSD17B1, HYPK, INO80B, INPP5D, ITGA2, JRK, LCP1, LIMS1, LPP, MAFF, MAP1B, MOGS, MRTFB, MTG2, MYC, NPIPB5, NRP1, NUDT16, PEDS1-UBE2V1, PIK3R1, PIK3R5, PIMREG, PPAN-P2RY11, RAB43, RAPH1, RBM12, RNF128, RO60, SCO2, SELL, SEMA3A, SENP3, SLC39A1, SMAD5, STX6, SYDE1, TBC1D5, TGIF2, TMEM263, TMSB15A, TRPV6, ZBTB38, ZC3H11A, ZFHX4, ZNF264, ZNF500, ZNF532, ZNF585B, ZNF641, ZNF778, ZNF875

Column: 41419_2021_3630_MOESM6_ESM.xlsx-Sheet1-Table_S5_Differentially_expressed_genes_identified_between_HOXC6-low_and_HOXC6-high_expression_CRCs_using_TCGA_cohort
Caption: B, and they were the top significant DEGs under high expression of HOXC6 (Table **S5**)  Table S5
Genes (2316): A2M, A4GALT, ABAT, ABCA1, ABCA3, ABCA6, ABCC3, ABCC9, ABHD4, ABI3, ABLIM2, ABLIM3, ABO, ABRACL, ABTB3, ACACA, ACAP1, ACE2, ACOT11, ACOT13, ACOT8, ACOX1, ACOX2, ACP2, ACP5, ACSF2, ACSL1, ACSL4, ACSL5, ACSL6, ACSM3, ACSS2, ACTA2, ACTC1, ACTL10, ACTN1, ACVR1B, ADA2, ADAM12, ADAM28, ADAM32, ADAM8, ADAMTS1, ADAMTS10, ADAMTS12, ADAMTS14, ADAMTS2, ADAMTS4, ADAMTS5, ADAMTS6, ADAMTS7, ADAMTSL4, ADAP2, ADARB1, ADAT2, ADCK1, ADD2, ADGRA2, ADGRA3, ADGRB2, ADGRD1, ADGRE2, ADGRF5, ADGRG1, ADGRG3, ADGRG5, ADGRG6, ADGRL2, ADGRL4, ADH4, ADH6, ADK, ADM, ADORA3, AEBP1, AFAP1L1, AGAP2, AGMAT, AGPAT4, AGR2, AHCY, AHCYL2, AHNAK, AHNAK2, AHR, AIF1, AIF1L, AIFM1, AIFM3, AKAP1, AKAP12, AKAP7, AKT3, ALDH1B1, ALDH1L2, ALDH2, ALKBH5, ALOX12B, ALOX15B, ALOX5, ALOX5AP, ALOXE3, ALPK2, AMACR, AMIGO2, AMOT, AMOTL1, AMT, ANGPTL1, ANGPTL2, ANGPTL4, ANK1, ANK2, ANKH, ANKRD22, ANKRD40CL, ANKS4B, ANO1, ANO10, ANO9, ANP32E, ANTXR1, ANTXR2, ANXA1, ANXA2, ANXA5, ANXA6, ANXA8, ANXA8L1, AOAH, AOC3, AP1M2, AP1S2, APBA2, APBB1, APBB1IP, APC2, APCDD1, APIP, APLF, APLN, APLNR, APOBEC3C, APOBEC3D, APOBEC3F, APOBEC3G, APOBR, APOC1, APOE, APOL1, APOL2, APOL3, APOL4, APOLD1, AQP12B, AQP3, AQP9, ARC, AREG, ARF5, ARFGAP3, ARFGEF2, ARFRP1, ARHGAP10, ARHGAP24, ARHGAP25, ARHGAP27, ARHGAP30, ARHGAP31, ARHGAP44, ARHGAP9, ARHGEF10L, ARHGEF15, ARHGEF17, ARHGEF25, ARHGEF35, ARHGEF4, ARHGEF6, ARID3A, ARL14, ARL4C, ARMC9, ARMCX1, ARMCX2, ARNT2, ARSD, ARSL, ARV1, ASB13, ASB9, ASCL2, ASL, ASPH, ASPHD2, ASPN, ATF7IP2, ATL3, ATP10A, ATP10B, ATP1A1, ATP2B4, ATP2C2, ATP5F1E, ATP6V1B2, ATP7B, ATP8B2, ATP8B3, ATP9A, AUTS2, AXDND1, AXIN1, AXIN2, AXL, B2M, B3GNT3, B3GNT7, B3GNT8, B4GALNT3, BAG2, BAG3, BARX2, BASP1, BATF, BAX, BCAT1, BCHE, BCL11A, BCL2A1, BCL2L14, BCL2L15, BCL6, BCL6B, BDH1, BDH2, BEAN1, BEGAIN, BEND7, BGN, BHLHA15, BICC1, BICDL2, BIN1, BIRC3, BKGD, BLVRA, BMAL2, BMP1, BNC2, BNIP3L, BOC, BRCC3, BST2, BTK, BTN3A1, BTN3A3, BTNL9, C19orf38, C1QA, C1QB, C1QC, C1R, C1S, C1orf162, C1orf54, C2CD4A, C2CD4C, C3, C3AR1, C4orf33, C5AR1, C5orf46, C8orf33, CA11, CA5B, CA8, CAB39L, CACNA1H, CACNA2D1, CADM3, CALB2, CALD1, CALHM2, CALHM5, CALHM6, CALU, CAMKMT, CAPN13, CASK, CASP4, CASP6, CASS4, CATSPERZ, CAV1, CAV2, CAVIN1, CAVIN2, CAVIN3, CBARP, CBFA2T2, CBLC, CBX3, CBX6, CC2D1A, CCBE1, CCDC14, CCDC170, CCDC183, CCDC69, CCDC8, CCDC80, CCDC88A, CCDC88B, CCK, CCL13, CCL2, CCL21, CCL26, CCL3, CCL3L1, CCL3L3, CCL4, CCL4L2, CCL5, CCL8, CCN1, CCN2, CCN4, CCNP, CCPG1, CCR1, CCR2, CCR5, CCRL2, CD109, CD14, CD163, CD180, CD2, CD209, CD24, CD247, CD248, CD274, CD300A, CD300LF, CD33, CD34, CD37, CD3D, CD3E, CD4, CD48, CD52, CD53, CD55, CD6, CD68, CD69, CD7, CD72, CD74, CD83, CD84, CD86, CD8A, CD8B, CD93, CD96, CDC42EP1, CDCA7, CDH1, CDH11, CDH17, CDH2, CDH5, CDHR1, CDK10, CDK14, CDK18, CDK5RAP1, CDKN1C, CDO1, CDON, CDR2L, CDX1, CDX2, CEACAM1, CEACAM5, CEBPA, CEL, CELF5, CELSR3, CEP170, CEP250, CERCAM, CES2, CES3, CES4A, CFAP20DC, CFAP263, CFAP68, CFH, CFL2, CFTR, CHDH, CHFR, CHI3L1, CHI3L2, CHIT1, CHKA, CHLSN, CHMP4B, CHN1, CHN2, CHP2, CHRD, CHRDL1, CHRFAM7A, CHST1, CHST11, CHST15, CHST2, CHST3, CHSY1, CILP, CIMAP1B, CISH, CITED2, CKAP4, CKB, CLC, CLCF1, CLCN2, CLCN5, CLDN11, CLDN15, CLDN18, CLDN2, CLDN3, CLDN4, CLDN5, CLEC10A, CLEC11A, CLEC12A, CLEC14A, CLEC2B, CLEC4A, CLEC4E, CLEC5A, CLEC7A, CLIC2, CLIC4, CLIP3, CLIP4, CLMP, CLN3, CLSTN3, CLU, CMAS, CMC4, CMKLR1, CMTM3, CNRIP1, CNTN3, CNTNAP1, COA3, COL10A1, COL11A1, COL13A1, COL14A1, COL16A1, COL18A1, COL1A1, COL1A2, COL22A1, COL27A1, COL3A1, COL4A2, COL5A1, COL5A2, COL5A3, COL6A1, COL6A2, COL6A3, COL7A1, COL8A1, COL8A2, COL9A1, COLEC12, COLGALT2, COMMD6, COMMD7, COPZ2, COX4I1, COX7B, COXFA4, CPA3, CPNE1, CPNE2, CPXM2, CRB2, CRCP, CREB3L1, CRIP2, CRIPTO, CRIPTO3, CRISPLD2, CRLS1, CROT, CRYBA2, CRYM, CSE1L, CSF1, CSF1R, CSF2, CSF2RB, CSF3R, CSGALNACT1, CSGALNACT2, CSPG4, CSRP2, CTHRC1, CTIF, CTLA4, CTPS2, CTSB, CTSD, CTSK, CTSL, CTSV, CTSW, CTTNBP2, CTXN1, CXCL10, CXCL13, CXCL14, CXCL16, CXCL5, CXCL6, CXCL8, CXCL9, CXCR4, CYB5B, CYBB, CYBRD1, CYCS, CYFIP2, CYGB, CYP1B1, CYP26B1, CYP2B6, CYP2J2, CYP2S1, CYP2W1, CYP39A1, CYP4F11, CYP4F12, CYP4F2, CYRIA, CYTH4, CYTIP, CYYR1, DAAM2, DACT1, DAGLA, DAPK1, DAPK2, DBI, DBN1, DCLK1, DCN, DCTPP1, DCXR, DDC, DDR2, DDX27, DECR2, DEGS1, DENND5A, DEPP1, DGAT1, DGAT2, DHRS11, DHRS12, DIO2, DIP2C, DIPK2B, DIXDC1, DKC1, DKK3, DLC1, DLG4, DLL1, DLX6, DMAC1, DMKN, DNAAF3, DNAAF5, DNAAF9, DNAH14, DNAH2, DNAJA3, DNAJB4, DNAJC12, DNAJC15, DNAJC5, DNALI1, DNM1, DNPH1, DOCK10, DOCK2, DOCK4, DOCK5, DOCK8, DOK2, DOK3, DOK4, DPEP2, DPF1, DPM1, DPP4, DPT, DPYD, DPYSL2, DPYSL3, DRAM1, DRD2, DUOX2, DUS1L, DUSP16, DUSP18, DUSP4, DYNLRB1, DYRK3, DYSF, DZIP1, DZIP1L, E2F5, EBF1, EBF3, EBF4, EBP, ECHDC2, ECM2, EDN1, EDNRA, EEPD1, EFEMP2, EFHD1, EFNA4, EFNA5, EFNB1, EFNB3, EFS, EGF, EGFL6, EGFL7, EGFLAM, EGLN3, EHD2, EHD3, EIF2AK1, EIF4E3, EIF4EBP3, EIF6, ELF5, ELK3, ELL2, ELOB, ELOVL3, EMILIN1, EMILIN2, EMP3, EMX1, ENG, ENGASE, ENO2, ENPEP, ENPP2, ENPP3, ENPP5, ENTPD1, ENTPD5, ENTPD6, ENTREP2, EPB41L1, EPB41L2, EPB41L4B, EPCAM, EPDR1, EPHA1, EPHB2, EPHB3, EPHX2, EPM2AIP1, EPN1, EPN3, EPOR, EPS8L3, EREG, ERG, ERGIC3, ERO1B, ERP27, ESAM, ESRP1, ESRP2, ESRRA, ETS1, ETS2, ETV1, ETV4, ETV5, EVA1B, EVC, EVC2, EVI2A, EVI2B, EVL, EVPL, EYA4, F13A1, F2R, F3, F5, FAAH, FABP1, FABP6, FAHD1, FAM107B, FAM110B, FAM111B, FAM114A1, FAM131C, FAM13A, FAM167A, FAM167B, FAM171A2, FAM171B, FAM174B, FAM20A, FAM20C, FAM234A, FAM234B, FAM3A, FAM3D, FAM78A, FAP, FARP1, FASTKD4, FBLN2, FBLN5, FBN1, FBXL16, FBXL7, FBXO32, FBXO6, FCAR, FCER1G, FCGR1A, FCGR2A, FCGR2B, FCGR2C, FCGR3A, FCGR3B, FCGRT, FCN1, FCSK, FECH, FERMT1, FERMT2, FES, FEZ1, FFAR2, FGD2, FGF1, FGF7, FGF9, FGFR1, FGFR2, FGFR3, FGFR4, FGL2, FGR, FHDC1, FHL3, FILIP1, FILIP1L, FITM2, FKBP10, FKBP11, FLI1, FLNA, FLRT2, FLT1, FLT4, FLVCR2, FMNL1, FMNL3, FMOD, FN1, FNBP1L, FNDC1, FNDC4, FOLR2, FOSL2, FOXC1, FOXD1, FOXD2, FPR1, FPR2, FPR3, FRMD1, FRMD6, FRYL, FSCN1, FST, FSTL1, FSTL3, FUT8, FXYD5, FYB1, FYN, FZD2, FZD4, G0S2, GAB3, GABARAPL1, GAD1, GADD45B, GAL3ST2, GALE, GALNT14, GALNT15, GALNT5, GALNT6, GAS1, GAS2L1, GAS7, GBP1, GBP2, GBP4, GCHFR, GEM, GFI1, GGCT, GGH, GGT5, GGT6, GGT7, GGTA1, GIMAP1, GIMAP4, GIMAP5, GIMAP6, GIMAP7, GIMAP8, GIPC1, GIPC2, GIPC3, GJA1, GJA3, GJA5, GJB1, GJB2, GJD3, GLB1L2, GLCE, GLI2, GLI3, GLIPR2, GLIS2, GLT8D2, GMFG, GNA15, GNAI2, GNB4, GNB5, GNG2, GNG4, GNLY, GNS, GOLIM4, GPA33, GPC4, GPC6, GPCPD1, GPD1L, GPNMB, GPR143, GPR15LG, GPR160, GPR161, GPR176, GPR183, GPR34, GPR35, GPR37, GPR39, GPR4, GPR65, GPR68, GPR84, GPSM1, GPSM2, GPSM3, GPT2, GPX2, GPX3, GPX8, GRAMD1B, GREM1, GRIK5, GRIN1, GRIP2, GRK5, GRM8, GSPT2, GSS, GSTK1, GTF2IRD1, GUCY1A1, GUCY1B1, GUCY2C, GULP1, GYG2, GYPC, GZMA, GZMH, GZMK, H1-2, H2AJ, H2BC18, H2BC21, HACL2, HADH, HAPLN3, HAVCR2, HCAR2, HCAR3, HCK, HCLS1, HCST, HECW2, HEG1, HENMT1, HEPH, HEXA, HHEX, HHIPL1, HIBADH, HIF1A, HIVEP3, HK3, HKDC1, HLX, HMCN1, HMGCS2, HMGN5, HMOX1, HNF1B, HNF4A, HNMT, HOMER2, HOPX, HOXA10, HOXA13, HOXB4, HOXB9, HOXC10, HOXC11, HOXC4, HOXC5, HOXC6, HOXC8, HOXC9, HOXD1, HOXD8, HPSE, HRCT1, HS3ST2, HSD11B1, HSD11B2, HSD17B10, HSD17B14, HSP90B1, HSPA12B, HSPA4L, HSPE1, HTR2B, HTRA1, HTRA3, HUNK, HVCN1, IBSP, ICAM1, ICAM2, ID1, IDH3B, IER5, IER5L, IFFO1, IFI16, IFI30, IFI6, IFIT2, IFIT3, IFT57, IFT74, IGBP1, IGFBP3, IGFBP4, IGFBP5, IGFBP7, IGFLR1, IGSF6, IHH, IKBIP, IKZF1, IL10RA, IL12RB1, IL17RE, IL18BP, IL1R1, IL1RN, IL20RA, IL21R, IL24, IL2RA, IL2RB, IL2RG, IL33, IL4I1, IL6, IL6ST, ILDR1, IMMP2L, INHA, INHBA, INKA2, INPP5D, INPP5J, INSM1, IRF1, IRF2BP2, IRF7, IRS1, IRX2, ISG15, ISG20, ISLR, ISM1, ISX, ITGA1, ITGA4, ITGA5, ITGAL, ITGAM, ITGAV, ITGAX, ITGB1, ITGB2, ITGB7, ITPA, ITPKA, ITPRIP, ITPRIPL2, IYD, JAK2, JAK3, JAKMIP2, JAM2, JAM3, JAML, JAZF1, JCAD, JUN, JUP, KALRN, KCND1, KCNE4, KCNJ15, KCNJ3, KCNJ8, KCNK1, KCNK15, KCNK5, KCNN3, KCNN4, KCNQ1, KCTD1, KCTD12, KCTD15, KDELR3, KDSR, KHDRBS3, KIAA0040, KIAA1549L, KIAA1755, KIF16B, KIF3B, KIFC3, KISS1R, KITLG, KLC3, KLC4, KLF12, KLHDC4, KLHDC7B, KLHDC8B, KLHL21, KLHL3, KLHL5, KLRD1, KRCC1, KREMEN2, L3MBTL4, LAG3, LAIR1, LAMA4, LAMA5, LAMB2, LAMC1, LAMP5, LAMTOR4, LAP3, LAPTM4B, LAPTM5, LARS2, LAT2, LATS2, LAX1, LAYN, LCK, LCN12, LCP1, LCP2, LDOC1, LEFTY1, LEPR, LFNG, LGALS4, LGALS9B, LGALS9C, LGI2, LGMN, LGR5, LGR6, LHFPL2, LHFPL6, LHX6, LILRA2, LILRA3, LILRA5, LILRA6, LILRB1, LILRB2, LILRB3, LILRB4, LILRB5, LIMD2, LIMS1, LINGO1, LIPA, LIX1L, LLGL2, LMAN1, LMCD1, LMF2, LMO4, LOC728392, LOC728743, LONRF2, LOX, LOXL4, LPCAT1, LPIN3, LRATD1, LRFN1, LRIF1, LRIT2, LRP4, LRRC19, LRRC2, LRRC25, LRRC31, LRRC32, LRRC36, LRRC4C, LRRC73, LRRC75A, LRRC8C, LRRCC1, LRRK2, LSM14B, LSP1, LST1, LTBP2, LTBP3, LTK, LUM, LURAP1L, LY6E, LY6G6D, LY75, LY96, LYL1, LYN, LYNX1, LYRM7, LYZ, LZTS1, M1AP, MAB21L3, MACROH2A2, MAF, MAFB, MAGEH1, MAMLD1, MANSC1, MAOB, MAP1LC3A, MAP3K12, MAP3K6, MAP4K4, MAP7D1, MAP7D3, MAPK11, MAPK12, MAPK13, MAPRE2, MAPRE3, MARCO, MARVELD1, MATK, MAVS, MBOAT2, MBP, MCAM, MCC, MCEMP1, MCHR1, MCRIP2, MCTP1, MCUB, MDFI, MDFIC, MDGA1, MDK, ME3, MECOM, MEDAG, MEFV, MEGF6, MEIS1, MEIS2, MEIS3, MELTF, MEOX1, MEP1A, MEX3A, MFAP2, MFAP3L, MFGE8, MFNG, MFRP, MGAT1, MGAT4B, MGP, MICB, MICOS13, MID2, MINDY2, MITF, MLH1, MLLT6, MLPH, MMP1, MMP12, MMP13, MMP14, MMP19, MMP2, MMP25, MMP3, MMP8, MMP9, MMRN2, MNDA, MOCS3, MOGAT2, MOGAT3, MORC4, MPC2, MPDZ, MPEG1, MPP7, MPST, MPV17L, MPZL2, MRAS, MRC1, MRC2, MRE11, MRGPRF, MRPS33, MS4A4A, MS4A6A, MS4A7, MSANTD3, MSC, MSH5, MSN, MSR1, MSRB3, MT1E, MT1X, MT2A, MTCL1, MTERF1, MTG2, MTMR11, MUC12, MUC16, MUC20, MUC5B, MUC6, MXRA7, MXRA8, MYADM, MYB, MYBL2, MYC, MYH10, MYH14, MYL9, MYO10, MYO15B, MYO1D, MYO1F, MYO1G, MYO5A, MYO7A, MYO7B, MYOF, MYRF, MYRIP, MYT1, N4BP3, NAA38, NAALADL2, NAB1, NAB2, NADSYN1, NANOS3, NAT2, NAV1, NAV3, NCALD, NCF1, NCF2, NCK2, NCKAP1L, NCKAP5, NCKAP5L, NCOA6, NDN, NDRG2, NDUFA3, NDUFAF2, NDUFB2, NDUFC2, NECAB3, NEK3, NELFCD, NEXN, NFAM1, NFATC1, NFE2L3, NFIC, NFKB2, NFS1, NGEF, NHERF4, NHLRC1, NHSL2, NIBAN1, NID2, NIPSNAP2, NIT2, NKD1, NKG7, NLGN2, NLGN4X, NLRC4, NLRP1, NLRP3, NNMT, NOB1, NOL4L, NOTCH2, NOTCH3, NOTCH4, NOX1, NOX4, NPC1, NPEPL1, NPR1, NPR2, NR1I2, NR2F2, NR2F6, NR3C1, NR4A2, NRARP, NRGN, NRP1, NRP2, NRROS, NRSN2, NRTN, NSDHL, NTM, NTSR1, NUAK1, NUBPL, NUCB2, NUDT12, NUDT14, NUDT16L1, NUDT4, NUDT7, NUMBL, NUP42, NXN, NXPE1, NXPE3, NXPE4, NXPH4, NXT1, OAS2, OAS3, OAZ2, OBSL1, OCRL, OFD1, OLFM4, OLFML1, OLFML2B, OLR1, OPRL1, OSBPL6, OSBPL7, OSBPL8, OSCAR, OSER1, OSM, OSMR, OSR1, OSR2, OTULINL, OVOL1, OXCT1, OXGR1, OXLD1, P2RX7, P2RY13, P2RY14, P2RY6, P3H1, P3H3, P4HA1, P4HA3, PAAF1, PABIR2, PABPC1L, PADI2, PAEP, PALD1, PALLD, PALM, PALMD, PAM, PANK1, PAQR8, PARM1, PARP14, PARP9, PARVG, PBLD, PBX3, PCDH12, PCDH17, PCDH7, PCDHGA12, PCED1A, PCK2, PCOLCE, PCP4, PCSK5, PCSK7, PCTP, PDCD1, PDCD1LG2, PDCD5, PDE10A, PDE2A, PDE4B, PDE4D, PDE4DIP, PDE5A, PDE9A, PDGFB, PDGFC, PDGFRB, PDGFRL, PDHA1, PDLIM3, PDLIM4, PDLIM7, PDPN, PDRG1, PDZD11, PEAR1, PECAM1, PEG10, PER1, PER3, PEX6, PFDN4, PFKFB2, PFKFB3, PFKP, PGF, PGRMC1, PHB1, PHLDB2, PHYH, PHYHIP, PI15, PIAS3, PID1, PIGR, PIGU, PIGZ, PIK3AP1, PIK3CD, PIK3CG, PIK3R5, PILRA, PIM2, PIP4K2A, PIWIL1, PIWIL4, PKD2, PKLR, PKM, PKN1, PLA2G2A, PLA2G4A, PLA2G4F, PLA2G7, PLAAT3, PLAAT4, PLAAT5, PLAGL1, PLAGL2, PLAU, PLAUR, PLBD1, PLBD2, PLCB2, PLCB4, PLCE1, PLCG2, PLCL2, PLCXD3, PLD3, PLEK, PLEKHA6, PLEKHF1, PLEKHG2, PLEKHG6, PLEKHH1, PLEKHJ1, PLEKHO1, PLEKHO2, PLK2, PLK3, PLLP, PLN, PLOD1, PLPP4, PLPP7, PLXDC2, PLXNB1, PLXNC1, PLXND1, PML, PMP22, PNMA1, PNMA2, PNPLA4, PODXL, POF1B, POFUT1, POFUT4, POLR2A, PON3, POPDC1, POSTN, POU2AF1, POU5F1B, PPARG, PPDPF, PPFIA3, PPFIBP1, PPFIBP2, PPM1H, PPM1M, PPP1R14C, PPP1R14D, PPP1R16B, PPP1R18, PPP1R1B, PPP1R3D, PPP4R1, PRAM1, PRAP1, PRDM1, PRDM16, PRDX5, PRELID3B, PRELP, PRF1, PRG4, PRICKLE1, PRKAB1, PRKACB, PRKAR1B, PRKAR2B, PRKCB, PRKCG, PRKCH, PRKD1, PRLR, PRMT3, PRNP, PROK2, PROS1, PROSER1, PRPF6, PRR15, PRR16, PRR5L, PRRX1, PRRX2, PRSS12, PRSS23, PRSS8, PSMA7, PSPH, PSTPIP1, PTAFR, PTGDS, PTGIR, PTGS1, PTGS2, PTH1R, PTK6, PTMS, PTPRC, PTPRCAP, PTPRD, PTPRF, PTPRK, PTPRM, PTPRO, PTPRR, PTPRU, PUDP, PXDN, PXMP4, PYGB, PYGL, QKI, QPCT, QPRT, RAB11FIP4, RAB25, RAB27B, RAB31, RAB32, RAB34, RAB3IL1, RAB5IF, RAB8B, RABEP2, RAC3, RAD50, RAI14, RALY, RAMP1, RAMP3, RAP1GAP, RAPGEFL1, RARRES1, RARRES2, RASA3, RASA4, RASAL3, RASGRF2, RASGRP1, RASGRP2, RASGRP3, RASGRP4, RASL12, RASSF2, RASSF4, RASSF5, RASSF8, RBIS, RBM3, RBMS1, RBP2, RCN3, RCOR2, RCSD1, REEP1, REG1A, RELL1, RELT, REN, REPIN1, REPS2, RETREG1, RFLNB, RFTN1, RGS1, RGS10, RGS16, RGS19, RGS2, RGS4, RHOH, RHOJ, RIDA, RIGI, RILPL2, RIMBP3, RIMBP3C, RIMKLB, RIPOR1, RNF114, RNF125, RNF128, RNF144A, RNF144B, RNF157, RNF43, RNF44, RNLS, ROBO1, ROBO3, ROBO4, ROMO1, ROR2, RPIA, RPL22L1, RPS21, RPS6KA3, RPS6KA6, RPS6KL1, RRS1, RTL8B, RTN2, RTN4RL2, RUBCNL, RUNX2, RUNX3, RXFP4, S100A12, S100A16, S1PR1, S1PR2, S1PR3, SACK1E, SACS, SALL2, SAMD13, SAMD4A, SAMD9L, SAMHD1, SAMSN1, SANBR, SASH1, SASH3, SATB2, SBSPON, SCAND1, SCAP, SCARF1, SCARF2, SCEL, SCG2, SCHIP1, SCML1, SCML4, SCN1B, SCN2A, SCN9A, SDC2, SDHAF3, SDK1, SDR16C5, SDR42E1, SDS, SEC11C, SEC16B, SEC24D, SECTM1, SELENBP1, SELENOM, SELL, SELP, SELPLG, SEMA3C, SEMA3D, SEMA4B, SEMA5A, SEMA6B, SEMG1, SEPHS2, SERP2, SERPINA7, SERPINB2, SERPINB5, SERPINB7, SERPINB9, SERPINF1, SERPING1, SERPINH1, SESN1, SETBP1, SFMBT2, SFRP2, SFXN3, SFXN5, SGCB, SGCE, SGK2, SH2D1A, SH2D3C, SH3D19, SH3RF2, SH3RF3, SH3YL1, SHANK3, SHD, SHE, SHF, SHLD1, SHROOM1, SHROOM2, SHROOM4, SIGLEC1, SIGLEC10, SIGLEC14, SIGLEC5, SIGLEC7, SIGLEC9, SIRPA, SIRPB1, SIRPB2, SIRPG, SIX1, SKIC3, SLA, SLA2, SLAIN1, SLAMF7, SLAMF8, SLAMF9, SLC11A1, SLC12A2, SLC12A4, SLC13A2, SLC15A3, SLC16A3, SLC16A5, SLC16A9, SLC19A3, SLC1A3, SLC22A11, SLC22A17, SLC24A3, SLC25A10, SLC25A21, SLC25A27, SLC25A37, SLC26A2, SLC26A6, SLC2A14, SLC2A3, SLC2A5, SLC2A6, SLC2A8, SLC31A2, SLC35D1, SLC35D3, SLC35E4, SLC38A4, SLC39A11, SLC39A2, SLC39A4, SLC39A5, SLC39A6, SLC3A1, SLC40A1, SLC41A1, SLC43A3, SLC44A3, SLC44A4, SLC4A11, SLC4A3, SLC51B, SLC52A3, SLC5A1, SLC5A6, SLC6A4, SLC6A6, SLC7A2, SLC7A6, SLC7A7, SLC7A8, SLC9A2, SLC9A7, SLC9A9, SLC9D1, SLFN11, SLFN5, SLIT2, SMAD4, SMAP1, SMARCA1, SMARCD3, SMCHD1, SMPD3, SMPDL3B, SNAI1, SNAI2, SNCA, SNCAIP, SNPH, SNX10, SOBP, SOCS1, SOCS3, SOD2, SORCS2, SOSTDC1, SOWAHA, SOWAHB, SOX13, SOX18, SOX30, SOX7, SOX8, SOX9, SP140, SP6, SPAG1, SPARC, SPARCL1, SPART, SPATA2, SPDEF, SPEG, SPG7, SPHK1, SPHK2, SPI1, SPIN2B, SPIN3, SPINK1, SPIRE2, SPN, SPOCK1, SPOCK2, SPON1, SPON2, SPP1, SPRYD7, SRCIN1, SRGAP2, SRGN, SRI, SRPK1, SRRM3, SSBP2, SSC5D, SSTR5, ST14, ST3GAL6, ST6GAL1, ST6GALNAC2, ST6GALNAC5, ST8SIA4, STAB1, STAP2, STARD8, STAT1, STAT2, STAU1, STEAP4, STIM2, STING1, STK17B, STK38, STOM, STON1, STOX1, STX11, STX16, STX19, STX3, STXBP1, SULF1, SULT1A1, SULT1B1, SUSD4, SV2B, SYDE1, SYN3, SYNE1, SYNE3, SYT11, SYT12, SYT7, SYT8, SYTL2, SYTL3, TACC1, TACSTD2, TAF4, TAGAP, TAGLN, TANC2, TAP2, TARBP1, TBC1D10C, TBC1D8, TBC1D9, TBL1X, TBXA2R, TCAF2, TCEAL3, TCF4, TCF7, TCP11L2, TEK, TELO2, TENM4, TENT5A, TENT5B, TESMIN, TFAP2A, TFCP2L1, TFEC, TFPI, TG, TGFB1, TGFB1I1, TGFB3, TGFBR3, TGM2, THBD, THBS2, THBS4, THEMIS2, THNSL2, THSD4, THY1, TIAM1, TIE1, TIGIT, TIMM22, TIMP1, TIMP2, TIMP3, TINAG, TIPE2, TJP1, TJP3, TLCD1, TLDC2, TLE2, TLE3, TLL1, TLN1, TLR1, TLR2, TLR8, TM9SF4, TMC4, TMCC2, TMEM119, TMEM139, TMEM140, TMEM150B, TMEM150C, TMEM163, TMEM176B, TMEM184A, TMEM192, TMEM200B, TMEM230, TMEM252, TMEM263, TMEM45A, TMEM47, TMEM63A, TMEM63C, TMEM64, TMEM86A, TMEM8B, TMEM9, TMOD1, TMOD2, TMPRSS13, TMPRSS3, TMTC1, TMTC4, TNFAIP2, TNFAIP6, TNFRSF10D, TNFRSF11B, TNFRSF18, TNFRSF4, TNFSF12, TNFSF13B, TNFSF4, TNNC2, TNNT1, TNS1, TNS2, TNXB, TOMM34, TOP1MT, TOR1AIP2, TOX, TOX2, TOX3, TP53RK, TP73, TPBG, TPP1, TPRN, TPST1, TRABD2A, TRAF3IP3, TRAF5, TRAM2, TRAPPC6A, TREM1, TREM2, TRERF1, TRIB2, TRIB3, TRIM2, TRIM24, TRIM7, TRMT2B, TRMT61A, TRNP1, TRO, TRPM4, TRPM6, TRPS1, TRPV2, TRPV4, TRPV6, TSEN2, TSHZ2, TSHZ3, TSPAN12, TSPAN18, TSPAN4, TSPAN6, TSPAN9, TSPYL5, TTBK1, TTI1, TTPA, TTPAL, TTYH2, TUSC3, TWIST1, TWSG1, TXNDC9, TXNIP, TYMP, TYMS, TYRO3, TYROBP, TYSND1, UAP1L1, UBASH3B, UBE2E2, UBE2L6, UBTD1, UCHL3, UGCG, UGT1A10, UGT1A8, UGT1A9, UGT2A3, ULBP2, UMODL1, UNC5B, UPF3A, UQCC1, UQCRQ, USH1C, USP13, USP18, USP54, UST, UTP14A, VAMP5, VASH1, VASN, VAT1, VAV3, VCAM1, VCAN, VCL, VDR, VEGFC, VGLL3, VIL1, VIM, VIP, VIPR1, VMO1, VNN2, VPS37D, VSIG10L, VSIG4, VSIR, VSTM4, VWA2, VWF, WARS1, WAS, WASF1, WDR35, WDR54, WDR76, WDR77, WIPF1, WNK2, WNK4, WNT10B, WNT2, WWTR1, XBP1, XIRP1, XK, XKR9, XKRX, YAE1, YBX3, YWHAB, ZBED2, ZBTB18, ZBTB38, ZBTB46, ZBTB47, ZC4H2, ZDBF2, ZDHHC23, ZDHHC9, ZEB1, ZEB2, ZFHX4, ZFP3, ZFPM2, ZIC2, ZIC5, ZMIZ2, ZMYND15, ZMYND8, ZNF264, ZNF304, ZNF385A, ZNF467, ZNF469, ZNF470, ZNF480, ZNF521, ZNF532, ZNF543, ZNF587, ZNF618, ZNF683, ZNF69, ZNF697, ZNF703, ZNF800, ZNRF2, ZNRF3, ZP3, ZSWIM1, ZSWIM3, ZSWIM5
